Paper: PMC8437376 (part 11 of 14)
Source: Rummagene, which extracts columns of genes from supplementary tables. Genes are given as human symbols even where the study used another organism, and not in the table's order.

Column: NIHMS1737338-supplement-9.xlsx-P03P04-Ensembl_Gene_ID
Caption: yielding sets of differentially expressed genes (DEGs) and DEIs (STAR Methods; Tables S2 and **S3**)
Genes (1117): HCFC1R1, ALDOA, CAMSAP1, ZBTB2, PRKAR1B, MAP4K4, MRS2, TANGO6, CDK5R1, CCNG1, IMMT, RAB3D, MORC2, H2BC21, ATP5F1E, SMPD2, PCDHGB3, CBX5, MTRES1, HOOK1, GPC2, NDUFB10, TDP2, CLTB, RASSF2, SLIRP, SEPTIN11, ZNF77, NPIPB2, PAIP1, FBXL14, IGFBP2, TIMM10B, MACF1, USP9Y, LCMT1, PCDHGB1, KNSTRN, KLHL35, MTMR3, LNPEP, RIOK2, SYNJ2BP, PTMS, CPNE1, RPL4, PPP1R18, SIK2, CYBC1, HES1, NPIPA8, TERF2, CNIH2, SERF1B, RPL28, USP13, AP3B1, USF1, AARS1, NAXD, GRIP1, MTOR, TYW2, TMEM130, NHSL1, RACK1, MEIS2, DPY19L4, MTFR1L, RRP15, EDN1, FAM131A, PDPR, ACTB, INCENP, SLC25A38, CHST8, PPP1R10, DISP2, CFAP410, SFXN5, EIF2B1, RPL37A, GRB2, EIF3C, STK16, RND3, RNF41, CCDC88A, ABHD10, HSPH1, BLVRA, KMT2A, THAP11, HAPSTR1, COQ4, VPS37C, ZNF273, POGLUT1, HBA1, CPEB4, ZNF775, PBX1, FEZ1, DNAJC8, MLEC, FAM171A2, GMCL1, RNF7, MRPS18C, RALGDS, HEXIM1, GSTO2, ARPC3, FZD4, VPS28, TTLL5, GAL3ST2, RPL10, TUBA1A, LRCH3, KANTR, PSMB5, SERF2, KRR1, ZBTB39, U2AF1L4, FAM221A, CANT1, EID3, MYL6B, INPP4B, ROBO2, TTC3, DNLZ, ERGIC3, KANSL1L, SLC25A6, GDI1, RFPL2, CPD, PYCR1, ARRDC4, HNRNPA3, EEF1D, PPP4R1, ACTG1, RPS6, FBXO21, UQCR10, RBM38, SND1, TNFRSF10D, GOLIM4, MYL6, NEURL1B, SEMA6D, BBS10, TAX1BP3, MACROH2A2, COMMD8, DMAC2, MPPED2, CTTNBP2NL, TMEM9, KYAT3, RMND5A, TCEAL4, MRPL46, ACSL3, TBR1, FNBP4, SHPK, KLHL24, PTGDR2, TECPR1, WDR41, GPSM1, JUN, CHCHD1, TLCD3B, FLNC, UBB, KIAA1755, ATP5F1B, SBF1, EXOSC6, LSS, THEM6, ACADSB, ARIH2, TOMM20, DZIP3, GTPBP1, CARD19, HSBP1, PRPF39, HRCT1, NPTX1, SRSF7, ZNF689, B3GAT3, CXCL1, SMIM20, CCND2, ZC3H8, VARS1, MRFAP1L1, TMEM186, SIGMAR1, SYT4, RBAK, SLC35D1, RAB2B, STT3B, C9orf78, DUSP26, MOV10L1, GMPPB, KMT5A, COX19, HSDL1, SPOCK1, MRPL39, CRELD2, SMAP1, GRK3, SMYD4, NSMAF, MED28, ENDOV, EIF1, NNAT, CAMKK2, HES4, WTAP, TXNDC15, PPIA, RFXANK, ARL3, MRPL37, PDXDC1, HMGB1, CCN2, NTPCR, TOX3, CLPP, NME4, HBG2, ARID5B, IGFBPL1, VAT1, CCNI, MGAT3, ATL2, ZSWIM6, MED22, EBNA1BP2, PRMT1, CSTF2T, ERVK3-1, TTR, MKKS, LRRC41, SCAMP5, XKR8, RPL18, POLR3GL, SMARCE1, PTOV1, NUCB1, CADM1, MRPL23, BET1L, NENF, ANKRD28, BIRC6, ABCA1, WIZ, DRAXIN, PAFAH1B1, RPL9, RPL18A, VRK1, NHLH1, NSMF, MAP7D1, RPS23, TXNL1, SRSF6, DPYSL5, ODC1, ABHD5, ZIC1, RANBP9, ARG2, MEA1, HBZ, RRM2, AGO1, PCBP2, APBB1, TFB2M, DLG4, CHCHD10, CYB5D2, RPAIN, TOMM7, KIN, RCAN1, ALDH1B1, ANAPC11, ENC1, MAZ, FKTN, CCDC85C, MALSU1, CCDC32, MCAT, ZNF512, NDRG1, RPRD1A, NACA, PRKAG2, FN1, NME2, IGF2BP1, ASPHD1, ZNF554, RPS7, SIGIRR, EIF4A2, ZNF557, PRKX, MRPS14, NUDT1, PPM1E, GUCY1A1, ACP2, PLGRKT, PNPLA4, H2AZ2, ERV3-1, ALDH3A2, TTI1, U2AF1, RAN, LRRC14, MED29, SSU72, AAK1, AKR7A2, ACTN4, RPLP0, PILRB, MIB1, TOB2, GRM2, PCDHGA3, IFT122, EMC4, FUS, MMAB, KCNG1, LARP4B, ATPSCKMT, ZXDC, DCX, ZNF835, SFPQ, PEBP1, PLD6, ECH1, SERF1A, OPCML, ATP6V0E1, TPI1, GPATCH11, SARAF, B3GAT1, CTDSP2, RBM3, GABARAP, ZFP36L2, SELENOW, MCL1, DENND6B, TBCB, OAZ2, ACAD8, PRMT2, PLXNB2, EIF1AY, UTP3, NDUFB2, MRTO4, RANBP2, EEF1A1, KCNE4, C6orf62, DLGAP4, RPL13, GIPC1, USP22, RAB6A, COQ7, INA, EXOSC5, TXNL4B, SEZ6, PTGES3, NDRG4, DDX21, CAPZA2, RELA, CCN1, AAMP, SHISA9, CDS2, NUMA1, POMZP3, CACNA1E, KLF6, MCM7, JPT1, LBH, KLF7, PCDHB8, TRMT112, DYNLL1, COL1A2, VMA21, JAG1, RPL19, ATP2B1, NUCB2, WDFY1, MTMR1, PABPC1, TSFM, PTPRK, FARP1, IDH2, ZNF517, RPS6KA2, ZSWIM4, ARRDC3, KHDC1, ARL1, RPS5, RPS15A, LAMTOR3, EOMES, CDK17, CYB5R4, NLGN4Y, MRPL53, P2RY1, TWF2, BTBD1, PLCL1, LDLR, GIMAP7, CRLS1, RPS27, GOLGA8M, QKI, FAM53C, PTP4A2, HIF1A, GOSR2, HNRNPL, CLPX, NFASC, RPL41, UTY, MOCS2, PTPRA, BTN3A2, MRPL43, EEF1G, TMEM167A, NCAM1, COPZ1, SETD2, SLC67A2, TCEAL7, PCMT1, MTCH2, CARHSP1, EIF4A1, APRT, STMN1, RPS3, SSBP1, NAPG, CNPY4, SYT6, WDFY2, SRP14, MRPL40, PCGF3, NUMBL, KLK6, SAP18, SOX2, ACAT2, MMP17, CPLANE2, ZNF532, BPTF, MGRN1, TFAP4, NDUFS7, RPS19BP1, ANKRD13C, ASXL3, DDX3Y, SIRPB1, GRIK5, MRAS, JMJD7, TXNDC12, ANXA9, DUT, CHST11, TRIOBP, ARFGEF1, RBFA, CINP, ZFP36L1, MORF4L2, PTPRZ1, EXOSC8, ZKSCAN2, CRMP1, POFUT1, CCNT2, NT5DC2, ZC2HC1A, TASOR2, HSPA14, ISCA2, MDK, CSRNP3, AZIN1, COL6A1, FUT4, GADD45B, GPN3, PCYT1A, TRIM68, NDUFA10, PACS1, UBE2I, NUCKS1, DBN1, TPM3, DIDO1, NOL4, ITGAV, POMP, SYS1, THTPA, CHMP3, RPS4Y1, CREBBP, ZNF134, LENG8, DDX50, KLHL42, HJURP, NAA35, DOP1B, DERL2, PEG10, CYSTM1, IP6K1, FAM13C, GNAO1, VDAC3, PSMB4, TBC1D15, DMRTA2, PARK7, GAS7, HNRNPDL, CHN1, ATP5PO, MOB1B, DCC, PSMA4, AP3S1, RNF8, VPS25, DCXR, TSPYL2, ARMH4, ZNF880, DENND11, DDOST, DCTN2, PUF60, LRRN1, PEX6, MINDY1, BTG2, TSLIG2, NFYA, NPM1, CDCA3, FUCA1, RELN, HIBCH, ANKS1B, SPEN, GRIA1, ZNF250, HDAC5, UBA52, WBP4, ADGRG1, UQCRQ, CYP20A1, ADAMTS5, IL10RA, LHX9, ZNF14, NUDCD2, ADGRB2, CIRBP, HSPB1, RPL24, PIGH, GPX4, ILF3, MED4, TOP2B, MRPL33, CBS, THRA, INTU, TAOK3, CKB, CLDN4, NPC1, TMX4, RPS14, CENPB, COA1, RSL1D1, ATP8B2, BOD1L1, IGF2BP3, PFN2, TVP23A, KIRREL1, GTF3C6, PSMD13, XRCC4, GSTO1, TNPO1, PCBP1, LTV1, ZNF30, KL, SLC68A1, TM2D1, MYO18A, AP2M1, NRXN2, ABHD17A, CCSER2, SSR1, NCALD, ABITRAM, VPS26B, CNOT12, NREP, FGD4, ATXN10, PLVAP, CSNK1A1, TOB1, SIAH1, ANP32B, DNAJB11, PDCD5, SLC41A1, ZNF513, MAPRE2, GLRX5, MKRN2, ENO1, BCAN, CCNJ, TTC38, TRPT1, PAFAH1B2, LSM12, NRBF2, ZNF439, GGA2, KCNN3, ATF2, PPIB, RPS9, B4GALT2, SMN1, GPC4, EFHD1, LYSMD3, ERAP2, SLC35G1, STT3A, NUCLEOLIN, CHLSN, HIPK1, THNSL2, CHRNA5, FOXJ1, RPL22L1, MATCAP1, EEF2, MAPRE1, MOB3A, GDI2, SS18, NUFIP2, ZFAND6, NFIA, FAM174C, CRYBB2, SNAP91, PPHLN1, TRMT9B, LDAF1, HSPA1A, CSNK2A1, BKGD, FXYD6, ABCF1, PPP1R2B, HMGA1, RNMT, NPEPPS, RPS2, ECHDC3, RPL23, LRWD1, POP7, EVL, VSIG10L, CDC37L1, TBC1D20, UBA1, HNRNPK, USP7, TP53I11, TMEM98, CTDNEP1, C22orf39, PSMG3, POU3F3, ISLR2, KIAA1217, ZFPM2, BLTP1, NSD3, PRDX1, SURF4, RCN2, NGDN, GOSR1, SOX5, SUB1, ZNF84, ASPHD2, MFF, CKMT1A, MTSS1, NDUFB4, TXLNG, ARMC7, TONSL, RUNDC3A, PSMC2, CELF1, HLCS, PPM1L, MDM4, ARL17A, CLDND1, LMO3, RNF5, SAE1, SEC22C, PSME3, SOCS3, BCL11B, SORD, TRAPPC2L, ZNF467, RDX, SURF2, DHRS1, ETV5, YTHDF1, SRSF10, BLTP2, PSMF1, RNPS1, TXNL4A, PHETA2, CLK4, H3-3B, PPA1, MAFG, SEM1, FBLIM1, TP53TG3C, RFTN2, DHX38, EMC10, NUP62, RHBDD2, SRF, CASP2, PCTP, LCOR, ARL17B, RPSA, FBL, TPGS2, TCTN2, PTPRU, GAPDH, DNAJB12, SRSF3, MED20, DEK, SPTAN1, DPYSL3, USB1, NHERF2, SP5, OSGEP, EXOC2, PITRM1, NFIX, RGL2, FOSB, HES5, MAP3K2, NOMO3, SMIM8, RFT1, EIF4B, EGLN2, RPL32, EMC8, YY1, PPP1R12A, SLC49A4, NEUROD2, EIF3H, AHRR, INO80D, TMEM128, MAK16, NDUFS1, TUBA1C, CAPRIN1, RPS15, ST3GAL2, RPL17-C18orf32, EXOC4, FGD6, SLC25A51, ATXN1L, FGFR3, GPATCH2L, TSLIG3A, TMEM198, NTS, GALNT13, CDCA7, BCLAF1, CNTLN, PEPD, COX4I1, TMED8, TMED9, RPL31, DGCR6, CDK16, OLA1, KDM5D, C12orf57, FAM162A, TNRC6A, APOLD1, CHID1, NPIPB11, FGF1, LSM8, MTF1, MAGED1, TUBA1B, KNOP1, SMARCB1, URM1, INO80E, ARHGDIA, C6orf89, RPF2, ZFP91, APLP2, DCUN1D4, ZNF83, KANSL1, PASK, EAF1, DOK4, SLC25A42, ASIC1, EPB41L3, FAU, MRPL17, SAMTOR, ITPK1, CUL7, C18orf32, BCL7C, REST, EDEM3, HBG1, RUSC2, RAB21, PRPH2, PARP2, MAPK14, DHX34, SMARCD1, BCAR1, TLE3, PPP1R14B, SNX3, SHQ1, NMRK1, CABP7, PDZD7, SETD7, CDON, SOX18, SRSF5, DRAM2, NSMCE1, GRHPR, PDCD4, AURKAIP1, CENPV, POLR1A, UBE2G2, VPS4B, EIF3I, CHURC1, PAK1IP1, RER1, MSI2, USP46, EEIG2, VAMP4, FRG1, FHL1, LRRC37A2, THAP10, KRI1, CIPC, HERPUD2, RNF149, CAMKV, SNRPF, SELENOF, RRP7A, CCDC174, TXNRD1, NFIB, SEMA6C, TMED4, TUBB, VTI1B, PHF6, DNAJC5, ARGLU1, GPR137, ARPC5, ARL16, ZNF704, HS6ST1, UNC119B, BCL11A, RBM6, ZFAND3, ZNF718, VPS37B, UBE2D3, VANGL2, COL9A2, VASH2, EEF1B2, COX6B1, FZD2, SRSF1, BRI3, EIF2S3B, SGTA, ELMO2, SF3A1, RPL15, RPRD2, SLC29A3, PTPRS, MARCKSL1, B4GALT5, SEPTIN7, UBA6, DNAJC15, ASB1, BCL7A, SKP1, TLE5, TPT1, FEM1B, CKAP5, RPS11, SAFB, EIF3CL, RPL14, RPS3A, PPME1, STRN3, RNF14, SOHLH2, COL5A1, LMNB1, ENY2, GFPT2, POMK, TMBIM4, PTN, NSF, TMEM216, ABRACL, BNIP2, UCK2, RPL21, TDG, EIF4G2, SDCCAG8, MXI1, PRKAR1A, ZNF45, SREBF1, CREB1, KIAA1586, EI24, HES6, FDFT1, RPL8, HMGCR, NDUFA3, SLC2A11, RPL30, IMP4, RPL13A, FOXRED1, GULP1, SNIP1, FBXW2, SPATA22, ADGRB3, RALGPS2, MCM4, PACSIN3, SLC41A3, TMEM151B, CABLES2, ACTN1, MSANTD4, METTL27, XPO1, LLPH, NDUFAF3, AFDN, SRRD, RAMACL, TRIM24, ACIN1, DESI2, RPL36, CSNK1G1, RSRC1, NDUFB11, PGAM2, KIAA0232, NUDT4, DMTN, NIFK, THOC2, TUBGCP2, NEU4, PDE4DIP, ARPC5L, SIAH2, C1orf122, GPD2

Column: NIHMS1737338-supplement-9.xlsx-P05P06-Gene_Symbol
Caption: yielding sets of differentially expressed genes (DEGs) and DEIs (STAR Methods; Tables S2 and **S3**)
Genes (1490): DPF1, GNA11, ADGRB3, ZNF697, CEBPZOS, BASP1, PCLO, LGR6, LSM4, UMAD1, DSEL, TMBIM6, SMU1, DNASE2, TM9SF2, EPHA3, SEMA6A, ARHGEF6, SLC44A1, HDLBP, NFYA, CHDH, EIF4G1, VCL, SRGAP2, SOX8, CTDSP2, LRRC41, SLX4IP, ANXA1, FRS2, U2AF1, ZMYND19, LIMCH1, C5orf15, EIF2S1, HR, BTBD17, EIF3J, TAX1BP3, CDR2, PEG3, LHPP, MRPS21, SNF8, PTPRZ1, CHLSN, ANKRD36B, RPS19, SLC40A1, MAP3K5, PTPRG, MORF4L2, LNPEP, ANO3, COL9A3, TIMM17B, PCM1, MTSS1, CYCS, FRAS1, XPO5, DEFA3, NKAIN1, PPP1R18, TMEM9B, TPM2, IL2RG, ARL6IP4, PLAGL2, ABCB9, PLD5, IGF2BP3, COL4A6, PIKFYVE, RACK1, GLIPR1L2, ECEL1, PLCXD1, TAFA2, LPCAT3, RNF4, H1-10, CNOT6, RARRES2, FAM53C, SCAPER, LZIC, ZNF354C, ZNF197, SLC6A1, NPIPA8, PDAP1, SCO2, RAP1GDS1, SOHLH2, ZNF251, TRIM22, ANXA11, WIPF2, ABCG2, RPL13, GRIN3A, MXI1, PRRG3, BDP1, VASH2, TSPAN3, DRC11, SIAH3, POLR2G, ZNF48, AK7, CDC123, ACOX1, ZBTB39, DBN1, SVBP, TSNAX, PITPNA, CELSR1, ATP9A, BSDC1, RAB11A, SLCO5A1, EIF5, DENND4C, GET1, PCMT1, DLC1, ZNF526, SCUBE2, APBA2, MPC2, SPATA31H1, STX6, MAT2A, SPTSSA, LSM14B, DPP7, UTY, CAPNS1, MAPRE1, TARBP1, ZNF555, B4GALT6, ANKRD18A, EOMES, BAG6, NPEPPS, UBL3, MRPL42, MYO10, PCGF5, BBIP1, DNAJC15, FXYD1, SMARCA5, EMC1, GNG12, MORF4L1, SLAIN1, C1QBP, ITGAV, PDE12, ARPP21, CNBP, ALDH1L1, RBM15B, PWP1, TRIM33, ZC3H8, CLDN10, SOX10, SKA2, SGCB, RPL27A, PRDX3, RPSA2, HNRNPU, POLI, ADORA2B, ALDH9A1, MBNL2, ZNF649, IL10RB, CTSB, TUBB, BZW2, BCAN, NRDC, MED28, GOLM1, CTNND1, CRMP1, STAT1, HNRNPC, GATM, EHBP1L1, FLT1, CABLES2, RPL6, CAMK2N1, TRIM65, CHPF, DCTN2, FBXL14, CTBP1, KRT18, PSMF1, RMND5B, CANX, CDH2, MEX3A, RPLP0, KDM5B, ZFHX4, SEPTIN7, TET3, NAT14, TMBIM4, KPNA6, PM20D2, ARL17A, CBX2, EIF3L, EIF4E, BCKDHB, GAB1, CTNNB1, PLEKHO1, NUDT15, LENG8, IRGQ, MAGEE2, ARHGEF12, OGN, E2F2, FSTL1, ZFHX2, TTC7B, EIF6, SEPTIN3, MLX, MRNIP, PDGFRL, GPR75-ASB3, GEMIN5, BUD23, PFKFB3, MECP2, RASA4, VAMP4, PRELID3B, CRYL1, MMP25, HMGB3, C2orf81, RNF130, ELANE, MSN, COQ5, VGLL4, FAM53B, LZTS1, BNIP3L, TPP2, NPIPA2, THRA, DPY19L4, TMTC4, FCN1, PFDN2, H4C15, LTF, GRID2, IRF3, MMP28, POLR2J2, C10orf143, IFI44L, SLC7A10, CCT6A, FBL, BCL2, EEF1G, GPR155, MRTFB, MYBL2, NFIB, USP33, CABCOCO1, RRM2, STRN, AKAP13, PPP2R5A, SORCS1, H4C14, TNPO3, SFRP2, GBP4, HIKESHI, GCC1, ATP6V0E2, TARDBP, DCX, NDUFS3, RANBP1, NCAN, PNMA8A, NARF, NPIPB4, JAM2, RAB14, ZNF280D, MUC20, NOLC1, SGK3, ACVR2B, E2F6, CIB2, SVOP, SOAT1, ASPM, MAGED4B, TRMT112, MZT2A, RAB3B, AUTS2, RPS15, MTR, FREM2, WDR18, THOC3, CNOT1, EIF3H, DPYSL4, PEBP4, EIF4EBP1, ZNF10, DHX40, HYDIN, KDSR, MTCL3, DNER, KIF3C, PRKAR1A, CHCHD7, CHCHD5, C1orf21, MYCL, MFF, ZNF286A, HNRNPL, MAB21L2, FGF7, ZNHIT3, YIPF5, RPLP2, RPL28, ZDHHC18, DDX56, MYO7B, LDOC1, ARMCX2, ACVR2A, JPT1, KLC1, KIFAP3, RBM12B, NSD3, THBS1, TMEM62, TRAPPC2, FARP1, PON2, KCNQ2, MCC, IGFBPL1, NAP1L1, MARCHF4, FAM167A, ST8SIA2, ZNF43, ZPR1, EIF1AY, COMMD2, H2AB1, DNPH1, KLHL36, CS, NUAK1, TIMP4, RBPJ, LTBP3, SESN3, UBE2V1, TMEM106B, LINS1, SLC30A9, MFN1, ZBTB5, MTARC2, NREP, ZNF638, CKAP4, SPINDOC, RNF10, DNAJC9, GREM1, MRPL18, RTBDN, SYNE1, LARS1, RPS23, ANKRD50, MAP7, RAB11FIP2, EVL, PDGFRA, ARHGAP12, DHX36, ORC4, RAB29, CHMP3, ALKBH7, SOX11, TTC27, NOC2L, QSOX1, ITM2B, IK, CTSO, GPS1, PTOV1, C9orf78, MAP3K13, GUCY1B1, TRRAP, TTC19, DZIP1, RLF, ZNF689, SLC15A2, ATP2A2, ZSCAN20, RPLP1, DDX6, STRN4, RBFOX2, NSD2, MAP6, ZKSCAN2, ZNF880, TCP1, SLC4A4, CRLF3, ZNF263, GDAP2, MED13, GNAI2, SPATA6, GDAP1, ADD2, ELAVL1, NOP58, HSPA2, FOXN2, TIMM13, OR7D2, CRTAP, CBX1, NSG2, APP, CD52, MSANTD3, WBP1L, SEC24C, NETO2, C14orf132, NELFCD, HNRNPUL1, ARMC6, C2orf68, HLA-DQB1, CFAP418, GNAO1, BCAS2, MAP2, LIMK1, HLA-B, FBXO45, RAN, PLXDC2, PLXND1, DNMT3B, CNIH1, DYNC1I2, EEF1A1, FLNA, EPB42, NRP1, WAC, PTGER1, ZFTA, INHBB, BHLHE23, MARCKS, MSX1, ARG2, LPIN2, DEFA1, DNAL4, ALDOC, TRAF7, CXCR4, ESPL1, RETREG2, PRRC2A, AGFG1, SIRPA, ZNF783, TMEM14B, DPPA4, BMP8B, RFTN2, GJB2, EIF4G2, TEX261, ORC1, SCARA5, CDK5R1, IRS4, ZEB1, CDH20, TOR1AIP1, NOTCH2, MARK1, TMEM47, IFT38, CYB5R1, UBAC2, METRN, CD82, GAS2L1, SERPINF1, NTS, MCM4, PLAG1, S100A9, GADD45G, NMRK1, GLUD1, DVL3, BRD2, ARHGEF3, LIG3, SH3BP4, ARPP19, PCBP3, KIF20A, UBB, P2RY12, SERHL2, STAB1, ARHGAP31, SRSF1, MATR3, QKI, WDR73, SRI, TMEM120A, RPL22L1, PRCP, CAV2, HLA-E, SGPP1, TAMM41, PROB1, ULK3, ZNF273, TMX2, PIMREG, MRPL41, SNAI3, MAP4K4, EIF4A1, SLC2A1, ANP32A, P2RX5, TNFRSF19, ANKS1A, ETFRF1, SLC25A51, NAA10, VPS26B, HSPB1, LMBRD1, TMEM8B, CSNK2A1, ZNF639, JMJD6, IDH3B, RNF24, MAGED2, RAP2B, EDNRB, COL2A1, ZNF121, IPO8, DDR1, HMGA2, SERF2, RRP1B, MAPT, NEO1, RPL31, ABRACL, NFATC2IP, H2AZ1, ZBED4, ICAM3, RPS25, TCF12, ZC3H7B, SERPINB6, RPS2, H3C14, PRMT2, MAPK8, RAB11FIP1, PSAT1, ASTN1, HNRNPDL, CALM3, NAPRT, B4GALT2, STIMATE, CFAP36, C3, TMEM132A, ZNF423, OGT, SSH2, MSH3, COPS8, TMEM255A, CAPZA2, HNRNPA1, GPD1, P2RX7, SEC61B, COL4A1, NDUFB4, ZNF677, NOL4L, UBE2M, SNRPA, MED14, C6orf89, RBIS, PHF14, LRIG1, NPIPA5, ATP1B3, EIF3M, CELF1, PGGT1B, ENAH, RAB3C, CFDP1, GPX4, SERINC3, HOMER3, GNAQ, DNMT3A, CKAP5, LMO7, CHRNA5, TRIM25, VPS37B, ENC1, RPS13, OTUD6B, RPS20, GLRX5, STMN1, EIF3C, ADGRG1, KANSL2, SNU13, RPL4, PPP1R2, PGRMC2, GLDN, CDC50A, PDCD6, PNMA6A, RYR1, CTTNBP2NL, RPL37, SATB1, AGPAT5, SLC60A1, MTSS2, FA2H, SLC25A48, TCF20, LRRC58, ERICH1, SGK1, TMEM54, RBM25, FTO, NDP, APEX1, NUP93, KCNT1, RPL9, ZNF451, NDUFB6, RPS27A, NCAM1, PLEKHA3, HLA-DRB1, PIK3C2A, TMED3, IFI27L1, ANXA6, TUBA1A, DBT, CCSER2, NBPF8, SH3BP5L, RCOR2, FAM81A, PSMG2, TNS3, SELENOW, S100A8, MRPL23, YKT6, ZFP14, CDIPT, ACTB, PDE4A, UBAC1, SNX32, LCAT, SSBP2, HLA-DQA1, GGPS1, SLC25A23, CDCA5, C1orf53, AHSP, PPP1R15A, DMD, UEVLD, RHPN2, SLC2A12, ACSF2, ADRB2, NCOR1, PPP3R1, IPO5, BCHE, GALE, IRAK3, MAML3, KXD1, DCAF5, RARS2, S100A12, VPS35, DCTN4, SCG3, DYNC1I1, SH3BP5, TPGS2, DGKH, CADM3, NUP210, FOXD4, PPT1, EI24, GPR137B, TBC1D15, DRAP1, PTDSS2, CIAO1, ZBTB17, LRRC3, LYRM7, DLL3, SBK1, SKP1, DEK, C1QL1, BCAS1, MACROH2A2, HDAC2, XPOT, ORMDL3, CCNL2, TMEM278, ADD1, MED12L, CCDC47, HES1, ATXN7L3B, RB1, PNPLA8, HNRNPA2B1, FUT8, RAD54L2, CTSS, PPP4C, DPP8, STK40, SNED1, SFT2D1, MT1M, SYNCRIP, SOCS6, CD59, SLC13A4, NEUROG1, TRAM2, HMG20A, ELOB, OLFM1, COG5, ARID1A, SAMD1, CCAR1, SUGP2, CHST7, ZDHHC14, SURF6, ILF2, NPAS3, DPYSL3, GDAP1L1, CCDC124, PPP2R2D, SQLE, CCT7, CYP4V2, ARHGAP11A, PRKAA1, ANKRD12, HOOK3, IP6K1, MT1E, CNDP2, KCNJ16, RPL11, FAM32A, GAL3ST4, MTDH, AGBL5, SLC11A2, GTF2A1, ACTC1, BRWD3, TSPAN13, KIDINS220, TAF15, NAA40, DYRK1A, CFL1, XRN2, EPHB2, S1PR1, STK39, KHDRBS2, CHAD, GPER1, MLC1, ENDOG, PTN, LASP1, TIGD6, ZNF852, SPIDR, LBH, ZNF512, DLG2, MPDU1, PDCD11, C8orf33, MYT1L, NTSR2, GBX2, ABL1, AKT1, FIGN, ZSWIM6, HRNR, EMC2, ITGB1BP1, SERBP1, HSPA4L, ZNF124, TJP2, SNRNP70, ATP5F1C, PPP1R14B, HFE, NIPSNAP2, SCRG1, BACH2, MAP3K9, LIN7A, TMEM41A, SLC39A6, TRAK1, DBX2, MEMO1, RCC1L, C20orf96, SPECC1, EIF5A2, AURKAIP1, IMMT, XRCC1, MMD, HEPACAM, TMEM128, NUDT3, ZNG1E, HAS3, UBA6, NR1D2, GSN, PTTG1, STRADA, RBM8A, CHTF8, MPC1, TRAPPC1, TMX3, FBXL4, RPL14, UHRF1, CD38, SYNPO, ATP5F1E, CD248, MTUS1, CUL5, ATP6V1G1, GID8, DEFA4, CCDC102B, NPIPB15, IGF2, FIBP, VCAN, FUT9, BCOR, ZBTB12, H2AB3, DGCR6L, GPC2, PREPL, GNL2, DCTN5, CYTH2, HAX1, NMD3, SHB, SLC25A40, QRSL1, CRK, KPNA5, CTNNA2, TMEM119, MAP1B, HLA-DRB5, SYT11, PAFAH1B1, ZFAND2A, MT-CO1, PLS3, ACO1, UBE2C, PTPRS, KIAA0930, ATP6AP2, MVB12B, GPR137, ARL4D, KDM5D, SDCCAG8, HBA2, PLPP3, SFPQ, APBB1IP, NOP53, HEG1, SRGN, SLC1A6, ARL17B, FGD1, ERV3-1, SMARCA4, TXNIP, LDAH, ZCCHC24, MAP1S, ST3GAL5, SPRING1, PCBP2, NEK4, RBM14, TTL, SEMA3C, F11R, CROT, GMIP, DDT, CLCN3, COX16, KRR1, BMPR1B, MCCC2, TAGLN3, ZNF618, ZFP36L1, CCDC177, SIPA1, SLC16A1, RBM39, GPM6A, LMLN, LINGO3, PDE4DIP, PLD4, IFI27, GABARAP, NUTM2E, CYRIB, UBE2I, THAP12, XPR1, H2BC5, WWP2, GLDC, PLXNA2, PJA2, CEND1, SELENOF, TINF2, SALL2, SLC39A3, CST7, PSMG4, SSR1, IGF2BP1, PCDHGA10, BMF, MDM2, RPS10-NUDT3, DHFR, METTL2B, SNRPD2, GOLGA8B, DDTL, OSR1, KATNB1, PPP2R2B, PROKR1, PLP2, DLG5, SCAMP5, MYEF2, GNB2, ABCC1, HEMGN, SEPTIN11, DUS3L, MYL5, IL33, AGAP1, FUZ, PARP4, PTBP1, PPP4R2, TAP2, USP4, ANAPC2, RBBP4, PIP4K2B, HSDL1, SBF1, ABI2, PELP1, YWHAB, IGF1R, P2RY1, HSP90AA1, RGN, BTF3L4, NXT2, STARD3NL, CLIC4, ADAM9, GPM6B, CREB3, ATP10B, CD9, IGIP, RPL10, USP49, GPR173, OCLN, NNAT, TBCA, NES, PHGDH, RABGAP1, PURB, SESTD1, SLC9A9, PAPOLG, ATP5MC2, MAPK12, YWHAZ, XRN1, NCAPD2, A2M, PDLIM3, FBLN1, H3C15, SANBR, LRRFIP2, RPL38, VAPA, SERPINH1, PGD, DTX3, RGS3, PIK3R2, DSP, PURA, SIGLEC8, IGF2BP2, RAB31, TRIM35, PEA15, NPIPA3, DYNLT1, NPIPA7, ABHD17C, CACNB3, IER3, GOSR2, FZD8, ERGIC3, FYN, ZNF83, GRK5, PTCD3, TTC3, MBTPS1, NKX2-2, CLMP, TTR, CLU, ASAH1, LIX1L, CHFR, SELL, CMTM5, RPL13A, RPS17, RASA4B, B4GALT3, MAN1A2, DDX3X, HIPK1, ACER3, CSDE1, NKIRAS2, SIGIRR, TAF9B, PRKAR2A, NCKAP5, C1orf216, SMG1, BLTP2, EHMT1, IQCK, TSPAN12, GRM2, PTBP2, SULT1B1, GM2A, ZNRF1, ERI3, SMPD1, OBSL1, HLA-C, RPL19, SLC35G2, TAPBP, TPM3, CAND1, CNIH2, PRKD1, CFAP74, GABARAPL2, SRP72, KRABD1, VPS53, EGLN3, SH3KBP1, PARD6G, ZNF24, GINM1, ATIC, ELK1, EGLN2, LAPTM5, MACROH2A1, CLN5, TERF2, HNMT, DYNC1H1, ALDH6A1, TMEM145, SMARCC1, PPP6C, KHDC1, SSR2, GRIP1, METAP2, BCAP29, ZNF91, IL27RA, DAG1, SUB1, HSPA13, CA8, SOCS3, ANKMY2, PPP2R3A, TSLIG3B, YEATS4, RPL8, TUBB4B, ZNF730, KDM2B, HBG1, SSBP3, EFCAB14, SLC20A2, COL6A3, NUDT4, P3H3, FAM168A, CBFA2T2, TMEM50B, GSTP1, CAPZA1, SVIL, SNRPB2, RDH11, APPL1, DTNA, HP1BP3, ENSA, POLR1A, PFN2, HMGB1, TTYH1, RPL17, FBN2, CYP1B1, TMED10, NUBP2, RGS12, UFL1, COBLL1, UPK3BL1, FDFT1, SOX9, ZDHHC11, CPSF6, MAP7D1, NENF, PPM1G, CDT1, SLC3A2, RHBDL1, H2AC18, SCUBE1, FAM131B, ECE1, ATN1, SOD2, STRBP, STXBP3, SET, CSRNP2, DNAL1, SLC35E2B, NOVA1, CADPS, TES, CADM1, OTX2, SEMA3A, ATCAY, EBNA1BP2, DMTN, FAT3, NONO, CCNA2, CBX5, SHPK, PRPF6, FLRT2, RAB8B, OSBPL5, PEG10, RPL30, ZFP36L2, MRGBP, SLC25A4, JRK, MGST3, WIPI2, TGFBR1, PLA2G5, MAPKAPK2, YIPF6, MAGED1, PXDC1, SRRM4, ZUP1, RAB5A, SNX19, GNG2, ARL8B, SUMF1, ATP2A3, ARF6, KIRREL1, ZNF74, ANXA5, ATG2B, SH3YL1, EIF1B, GCSH, TMSB10, CYBB, B2M, SLC27A1, TLCD3B, ABCD2, GOLT1B, PRRC2B, SH3BP2, GMPR2, UBE2J2, RPS3, BICD2, DHRS1, USP3, PRODH, MNDA, IMPA1, COL3A1, CENPV, LIN28B, KLF9, C1QTNF3, HLA-A, KCNJ10, SLA, TERF2IP, STK17B, ANOS1, PKM, DNAJC6, TUBA1C, NOTCH3, UAP1, GABRA4, GTF2I, NAAA, LYZ, ZZZ3, ZNF71, DNAH5, HNRNPH1, AQP5, SERF1A, TXNL1, SLC1A3, OAZ1, TRIM47, NARS1, AARS2, MOCS2, LAMC3, AACS, RNF13, NUSAP1, PPP1CB, SLC5A5, HAPLN1, LIMS2, MACO1, LCMT1, AGPAT1, SORBS2, RUSC2, CASK, RGCC, TRA2B, RPL26, WDR12, H2AB2, CTNNA1, SF3A3, NUDCD3, FCGR3B, FHL1, FAT4, CDO1, SON, ZNF532, ATP1A2, ABAT, DMAC2, RELA, LRRN2, RAP1B, STAU2, ZNF154, FAM120C, PTMA, MEAF6, ATG10, PSEN1, VTI1A, NEUROD4, MAGED4, COL18A1, KAT2B, RMDN3, TAOK3, UBC, PPFIA2, GRIA2, RBM43, FRG1, AKAP9, ST8SIA1, DCLK1, SMURF2, ULK4, PIK3R3, COLGALT2, FAM220A, PPP3CB, GPR21, SAT2, RASGRP2, RAB18, TRIL, SLC25A6, VDAC2, LRRC3B, NUDT21, KLF3, MKRN3, LAMTOR1, ZNF655, LRRC37A2, PCDHGC3, PRCC, SNRNP27, USO1, KLHL12, DUSP22
